Paper: PMC10684209
Gene lists read by software from the paper's tables and supplementary files (Rummagene). Names were converted to human gene symbols, whatever the organism studied; row order is not kept.

Column: cm9-136-2694-s002.xls-Supplemental_Table_1-Unnamed_7
Genes (1050): HLA-C, GLIPR1, LPAR6, ARL6IP1, PECAM1, RPLP0, PSMA4, TYMP, SLC25A6, RPS27, KLF6, ACTR3, CLEC12A, RETN, PSAP, TSPO, FLOT1, ARHGAP17, FCGRT, SELPLG, APLP2, MT-ND4, LILRB2, CTSS, PAIP1, UBE2D3, ZNF706, TM9SF2, IQGAP1, DDX24, ARRB2, RPL35, CDC42, H3-3B, PARK7, CFD, IL3RA, SELENOH, CSK, SUPT5H, BST2, RTF1, CD36, FGFBP2, ZRANB2, VMP1, ITGB2, PDIA4, CFL1, TMEM109, PPDPF, CTSD, BLOC1S1, UGCG, APRT, RBBP6, NCOA4, GNG5, GAREM2, CD46, MARCKS, XAF1, CD68, CD3E, CD44, IFNAR1, RPL18, RUNX2, RPS8, GRN, RNASE6, AHNAK, ATP6V1F, ARHGDIB, TAPBP, CYBB, MT-ND5, ADA, PPP1R15A, C3AR1, CLK1, COX17, CLIC1, ITGA4, SLC25A3, BTG2, PFDN5, EIF1, NBDY, ATP2B1, CDKN1A, SLAMF7, CD99, SOD2, IFNGR1, PRXL2A, LSM3, PPP4C, BTF3, RAB31, SRP14, DCPS, LAMP5, PLEK, MDFIC, HSP90AA1, SERPINB1, ATP6AP2, STXBP2, TNFAIP2, SLK, HLA-DRA, IL1B, RPL10, HLA-DMA, PHPT1, HLA-DRB5, ADGRG1, HSP90AB1, NFKBIZ, CX3CR1, PEA15, MYO1F, RPL29, RPL41, PABPC1, SMAP2, RABGAP1L, CEBPB, RAD23A, SF3B4, ITM2B, BUB3, CSTA, NOP10, COPZ1, DYNLT1, NHERF1, SCIMP, HCST, PFN1, CTSL, CAPZB, GSTO1, EIF5, CIRSR, ISG15, CTBP1, RPS3A, TCF7, IGSF6, LGALS1, MT2A, LCK, NFKBIA, TNFSF13B, EXOSC8, SULF2, PLAUR, TCF7L2, CPNE3, TIMM13, DDX21, RPL27, RPS5, CD2AP, UQCR10, HES4, P2RY13, EHBP1L1, GNB1, TMEM176B, ANAPC11, SERP1, CLEC7A, DRAP1, CD3G, DUSP6, LYST, EIF3H, MYO1G, HSP90B1, GLRX, EVL, PPIA, RGS2, KHDRBS1, COMMD3, TXNIP, CAPZA1, ANXA2, MYD88, PLD4, RAB5IF, SENP6, UBL5, MSN, PLP2, NPM1, HSPA8, AP1S2, IRF7, CXCL8, ZFP36, CD300E, LILRB3, MLEC, MAFB, GBP1, NDUFB3, SFT2D1, SPCS1, SYK, VPS35, SERPINA1, CST7, SERPINF1, CYRIB, RHOA, SSBP1, OSCAR, IL16, TSPAN13, BRI3, PDCD6IP, MGAT1, GSTK1, JUN, SNRPN, RHOC, SPCS2, DDOST, OAZ1, TXNL1, SAMHD1, H2AZ2, SOD1, MBD2, PPM1K, GNLY, ERCC1, CHMP4B, RPL34, TPT1, RHOG, MRPL51, ARPC5, RPL23, NAP1L1, EZR, HNRNPA0, PHB1, HLA-DQA2, RAB5C, KARS1, EAPP, PPP1R14B, MEGF9, FXYD5, CNBP, PLBD1, FGR, CLK3, RAP1B, CD2, MS4A1, TRAPPC1, EIF2S2, RPL13A, ITM2C, NDUFB2, RNF13, RPL31, TGFB1, CPVL, RPL26, CDKN2D, CAPNS1, LRRFIP1, NOPCHAP1, TXN2, SINHCAF, CALM1, OAS1, HNRNPA2B1, UNC93B1, CD52, VCAN, MTSS1, COPE, JAML, RPS15, TBXAS1, CALM3, CMTM6, KLF3, EIF3D, MS4A6A, ATP6V1B2, PRELID1, CD83, JCHAIN, OGFRL1, NGLY1, RPS26, CALHM6, CCL3, EGR1, CD27, RNF166, GGA2, DOK2, PYCARD, CDKN1C, GRB2, TMED10, RBM3, UBL7, RPL6, HLA-B, ADI1, RPS11, VPS29, CST3, FOS, SPINT2, TMBIM4, FKBP1A, SPCS3, DDX5, RPS12, LILRA1, DEGS1, WAPL, PTMA, FCER1G, UQCRB, CIRBP, CD81, ADGRE5, S100A8, UBE2R2, PSMC5, KLRF1, DNAJB1, ICAM2, ANXA6, RPS28, C1orf162, RPL5, RNF130, LGALS9, KLF4, SET, PSMA7, ATP5MK, SEM1, MOB1A, CASP1, P2RX1, CEBPZOS, FTL, EEF1B2, FLNA, CXXC5, TMSB10, PLEKHO1, TCF4, CD247, APEX1, BIN2, RAB32, STMN1, RPS9, CNIH4, MT-CYB, GSN, SLC38A1, VASP, CYTIP, CCL5, SDCBP, NOSIP, JUNB, RPL4, IL7R, CTSH, CCR7, SIGLEC10, CD63, GNB2, G0S2, TRIM22, SYNE2, CCDC186, LAPTM4A, TMBIM6, PRDX1, RPS10, S100A11, SNRPC, SRPRA, HIGD1A, RPL7, RPS27L, SELENOS, UNC119, HNRNPU, LYN, MTPN, RNASET2, NUP62, TNFRSF1B, VCP, ZFR, PRF1, RSL1D1, PDCD4, RPS21, COX7C, CALR, DDX17, RRAS, DUSP1, PTRHD1, CNPY3, PLSCR1, GAPT, RPL14, YPEL5, LY6E, CLEC4C, SMARCA5, TPI1, TPM4, FEZ2, TMSB4X, RPLP2, CMC1, CAPZA2, SNRPD1, CCNI, TCL1A, NOP53, SOX4, LTA4H, MRPL34, PPIE, DAPP1, TGOLN2, MYH9, PRKAR1A, SBDS, MT-CO1, PCBP2, UBE2D2, RPL35A, WSB1, CD79B, GIMAP4, ATP6V0B, PARVG, LST1, PPT1, HK3, DCK, LTB, COTL1, ASAH1, EIF4G2, TLE5, HMOX1, TUBA1A, TAGLN2, YWHAH, STK17B, NCBP3, ENSA, PAIP2, KTN1, PPM1G, ZFAND6, GPATCH11, IL2RG, GNAS, GPR183, SPON2, PSMB3, WAS, SHOC2, FCGR3A, SCT, TKT, GTF3A, POU2F2, EEF1D, NUCKS1, YWHAZ, LILRB1, SLC25A5, PSMB9, EIF1B, LAMP1, THEMIS2, RALB, MYL6, HNRNPA3, LCP1, LFNG, NUCB2, SAT1, AIF1, EPB41, SYNCRIP, LGMN, LILRA2, RPS4Y1, KLRD1, TOMM7, RGS1, NDUFA3, PMAIP1, RPL24, ALKBH7, MNDA, LAIR1, PRDX3, IFNGR2, SRSF4, ERP29, SRSF5, LAPTM5, BANK1, CSF1R, LAP3, TLN1, MPEG1, RBM42, RPS6KA4, OPTN, COX6C, SPIB, LRRC25, INSIG1, IRF2BP2, SNX2, MT-ND4L, C5AR1, NDUFA13, CD3D, EMP3, TGFBI, LSM10, DHRS7, EIF4A2, ARPC4, PSMB8, MX1, ARLN, OSTC, CXCR3, CD79A, JAK1, UQCRC1, RPS24, PDIA3, NHP2, CD47, UBA52, APP, SKAP2, TNFSF10, CARD8, PHACTR1, NIBAN3, ZFP36L2, HM13, GIMAP7, SEC61B, RPL18A, MAPKAPK3, UBE2E3, SCNM1, FAM110A, TPR, DNAJA1, HERPUD1, NKG7, APOBEC3A, RPN2, FAU, ATP5MF, IER2, CSTB, GZMB, ANXA5, SNRPG, RHBDF2, UBC, IFITM1, HMGN3, PSME2, SIRPB1, ABRACL, NDUFA6, EFHD2, RPSA, HNRNPH1, IRF8, CTSZ, SCPEP1, KIF5B, URI1, DERL3, TYROBP, PSENEN, CD53, FCER1A, CTSA, SEC13, GRK2, MCL1, LMAN2, EIF4A3, TNFAIP3, S100A10, CYBA, TMA7, LILRB4, RPS7, TMEM14C, LY86, PTPN6, ID2, ZYX, ADD1, RPL23A, PPP1CA, CD48, LARS1, CD8B, FCN1, RPS13, CAPG, MDH1, RDH11, SARAF, LIMD2, TMEM258, PAK1, LSP1, AIMP1, SNX10, IFI16, RPL30, ALOX5AP, HLA-DRB1, RPS19, RNF5, PYHIN1, RPL7A, COMMD6, TALDO1, GAPDH, RTF2, HLA-E, HLA-DMB, SNX3, PLAC8, SLC11A1, COX8A, DDIT4, RGS19, CHD9, APOBEC3C, TXN, HLA-DPB1, RTN4, RPL27A, PPIB, UBB, RPL11, CYTH4, BRK1, GDI2, RPL22, IFIT3, NDUFB4, FBXO9, SNRPD2, RPL3, HLA-DQA1, GZMM, LDHB, AP2S1, CYB561A3, RAB8A, SPN, WARS1, UTRN, ATP5F1E, EEF2, FGL2, DNAJC7, FKBP2, COX6A1, RPL8, NINJ1, RUBCNL, AK2, AKAP17A, UCP2, ARPC1B, TMX1, XRCC5, MYL12B, LMO2, CMTM3, FCGR2A, CCNL1, ANXA1, GAS6, RBL2, NAAA, TMPO, CTSB, ZFAND5, RPL32, SYNGR2, YBX1, IFITM2, ABI3, SPI1, SEC61G, RPL13, CAST, PTGES3, HLA-DQB1, ZFP36L1, PKN1, NBN, MT-ND2, DNASE1L3, LITAF, GPX1, RPS25, TPM3, PDIA6, MIA3, RPS15A, S100A12, IFI6, RRBP1, TMED2, RNF149, ARL4C, EID1, FCHSD2, SRGN, PPP2R5C, CLEC2B, SRSF6, ARPC3, ABHD17A, VAMP5, CCDC50, NARS1, RAC1, ISG20, ATP5PO, CLIC3, GSTP1, PTPRC, RPS20, CEBPD, SMIM14, TAX1BP1, MED13L, XBP1, MEF2C, SCAND1, USP15, LAIR2, TM9SF3, SELL, EMC7, RACK1, EVI2B, RASD1, HLA-A, ATP5F1B, RPS23, SUPT4H1, PSMD4, SRI, NDUFS2, SUMO2, PRR13, JUND, CIMAP1B, WIPF1, NAGK, B2M, PIN4, SP110, HINT2, SLC38A2, LIMS1, CHMP5, MORF4L2, MT-ND1, WASF2, PILRA, RPL9, C11orf58, RPL36AL, UBE2L6, ACTB, LYZ, FTH1, ATP5F1C, PTP4A2, IQGAP2, HLA-DPA1, STUB1, GPBAR1, BANF1, IL32, HNRNPA1, RPLP1, APBB1IP, FERMT3, ESD, HNRNPDL, CUX1, RPS4X, DGUOK, RUNX3, ATP6V0E1, MACROH2A1, MTIF3, DUSP5, MAP1LC3B, HMGB1, IER5, ATG3, ENY2, C12orf57, POMP, UBXN4, TRAF4, CACYBP, CD74, SSR3, AOAH, RAB10, PTPRE, DCXR, ICAM3, ST3GAL5, CD37, IER3, PKM, ADD3, DBI, LY9, CHCHD2, RPS18, MICOS10, HSBP1, CASP4, LRRC26, GZMH, SH3BGRL3, CPPED1, EEF1A1, S1PR5, MT-CO2, SLC7A7, CSF3R, DYNLL1, CTSW, BCL11A, TBC1D10C, TRAF3IP3, ARRB1, BLNK, H4C3, LGALS3, IFITM3, ZEB2, STX7, ACTR2, TUBA1B, CXCL16, GADD45GIP1, MZB1, RPL36, ATP5MG, DDX3X, RPS3, VSIR, VIM, CANX, FYB1, GRINA, CD300A, RHEB, NPC2, N4BP2L1, AGTRAP, CAT, TSPYL2, NUCLEOLIN, MTDH, RNH1, MIS18BP1, ENO1, NCOR2, ELOB, BLVRA, CIAO2A, CD14, RPS6, CCL3L1, UFC1, HES1, PFKL, NR4A1, UQCRQ, SDF4, PGK1, MS4A7, LGALS2, RHOB, VAMP8, EIF2AK4, HINT1, LAMTOR1, PSME1, OPN3, KLF10, LCP2, CCDC88A, ATP6V0D1, RPS16, ACTG1, RPL19, DBNL, RNF213, RPL38, BCL2A1, SERBP1, SUB1, RUBCN, CARD16, S100A9, S100A6, NDUFA12, GLUL, H1-10, C12orf75, NCF1, HSPA5, S100A4, NAMPT, TMEM50A, TRAM1, CFP, GRSF1, OFD1, RPS2, RAC2, ADA2, KLF2, MT-ATP6, UBE2J1, TPP1, CCL4, FPR1, RPL12, RPL21, HCLS1, GUK1, SH3BGRL, FAM32A, CD69, C9orf72, TSC22D3, CD164, PLIN2, TSPAN3, HMGN2, SF3B1, ARF1, CAP1, GMFG, RBX1, HIGD2A, ETS1, CNDP2, COXFA4, PTGDS, RPS27A, RPL37, TIMP1, RPL10A, PCBP1, MS4A4A, FCMR, HNRNPL, TACC1, FCRL6, RPL15, MYL12A, SON, TAOK3, CTSC, IL10RA, RPS14, SERINC3, PLAAT4, GZMA, RPL37A, COX5B, CWC25, LILRA4, MYADM, ARPC2, RPL28, LAMTOR4, M6PR, DAZAP2, NCF2, RPS29, HMGN1, BTG1, SLC15A4, NACA, GHITM, TMEM123, ABI1, FOSB, SERF2, CALM2, CAPN2, RPL39, BID, GNAI2, HCK

Column: cm9-136-2694-s002.xls-Supplementary_Table_3-Unnamed_1
Genes (485): SEC61B, SNRPB2, HSPBAP1, SLC25A40, RPS13, ATP6V0E1, LRRC56, SMC2, EXOC6, RHOB, RPL36, HPGD, CCL5, PSME1, TTC3, TRIM58, BRK1, RALBP1, GTF3A, LMAN2L, GATM, TAF1A, TNIP1, CCL3, JARID2, IL1B, NOP10, TPST2, HLA-DPA1, CD8B, FCER1G, LGALS2, H3-3B, RIPOR2, LEPROTL1, TYMP, OAF, HNRNPA2B1, AGTRAP, JUNB, PIGB, RPS24, RPS16, SETD6, VAT1, ZNF354B, RPL38, LRSAM1, RGS10, FAM193B, ARSD, LAIR2, NDUFA6, CD46, TRAF3IP3, WDR44, WTAP, CTSB, ATAD1, GATC, DDX21, SAV1, BICRA, MOB3C, LEF1, TNFAIP2, GNL3, CDK12, FCGRT, AIF1, SPON2, TBP, TRMT112, BTG1, DUSP1, RNF166, NKTR, DCUN1D1, HIGD2A, HLA-DMA, ERV3-1, ATF4, EIF1, NHERF1, NFKBIZ, TNRC6C, DCAF6, GRAP2, NDUFB11, MT-ND1, IQSEC2, PPP1R16B, FAM110A, BTBD3, RPS26, RPL41, MT-ND3, SNRPN, RSRC2, BEX3, MYOM2, ABO, FGFBP2, SERPINA1, RBFA, BRD3, CDC37, DKC1, CLEC1B, GTPBP1, IDH3B, RPL32, SAT1, CLIC1, MMD, MT-ND4, SLC25A33, CYBB, RPS27L, RPL27A, AKIP1, FUBP1, RPL23, B2M, TUT4, SIVA1, WASHC5, ATP5MK, MAP4K1, PPCS, EPB41, SET, MORF4L1, EIF3J, RPL10A, SLC4A7, SSR2, SSR3, DDIT4, NUCKS1, CSDE1, FOS, RRM1, GNG11, DBNL, KLF2, TMEM59, OXNAD1, FICD, RPL21, MAL, PCBP1, TLN1, ACTB, CYBA, PSMA7, BCL2L1, RIOX2, EIF3H, MT-CYB, PRPF40A, PLEK, FTL, TMOD3, CACNA1A, TAF15, S100A4, SRSF3, CXCL10, C6orf62, RPL26, TNFRSF4, UBE2D2, ARHGAP30, COTL1, RPS27, RPL39, GLRX, CD3E, RORA, SLC49A4, UQCRQ, NAA16, BZW1, EIF4A2, SELPLG, ESAM, CD52, CCL4L2, GPATCH1, FUS, TUBA4A, PDZK1IP1, SYNE1, TTC9C, RNASEH1, CCDC157, KIR2DL1, MS4A6A, EPHB6, DDX46, PTPN7, RASAL3, PPIA, FRMD3, PPDPF, IER2, COX6C, CD1A, FRYL, XPO1, KHDC4, TTC39B, MT-ND2, G0S2, HYOU1, ANAPC11, ACAA2, SBDS, CD74, CALM2, MBP, ZFYVE19, DDX24, MTIF3, SCCPDH, PF4, TANK, JUND, ITGA2B, EEF2, NUCB2, UBC, UQCR11, UPF2, TSC22D3, HSP90B1, EEF1B2, RPLP2, MCUB, ANXA11, IFITM3, NFKBIA, RPL37, ABHD17A, ICAM3, NAP1L4, CTSC, TCF25, HINT1, CHST12, TXN, RPS3A, NAGLU, MCL1, FLII, ZHX2, GHITM, PRKAR2B, TEDC1, INKA1, PFN1, ZNF333, SMIM5, FCRL6, OPTN, PCM1, YWHAZ, PTCD1, PMAIP1, INTS5, SIL1, SELENOW, NKG7, MATK, TYROBP, NUCLEOLIN, TMEM140, GPR174, UBE2G2, ANKRD11, ISG15, GAREM2, RBM4B, ARRB2, MPHOSPH8, PPP1CB, RPL30, JAK1, SCGB3A1, ORAI2, APRT, ZAP70, ANXA1, ZFP36, GRINA, TPPP3, CDT1, SH3BGRL3, PLAUR, RPL12, RPS15A, HLA-B, PAIP2, COL4A4, PPBP, LUC7L3, BCORL1, RPL5, CFL1, CIRSR, CCL3L1, TOP1, RESF1, IFI6, TSC22D1, EGR1, NDFIP2, SLC25A6, CFLAR, METTL5, ERH, ANKRD44, ELF1, ZFP36L2, LYZ, BEX2, EEF1A1, FTH1, GLUL, VPS37A, TTC38, MXD3, TMSB4X, CIAO2A, PSAP, BIN1, PABPC1, CD226, POC1B, TPI1, VAPA, USP32, AASDH, ARID5B, CST7, CD44, PREB, MNDA, ATP5MC3, RPS29, RPS12, LRRC37B, KLF6, LBH, ZNHIT6, ZBTB1, ACTR3, LCMT1, BIN3, CLDND1, PPP1R18, GZMB, C9orf78, TPT1, GP9, GYPC, CST3, CD3D, LST1, TBC1D25, ASXL2, D2HGDH, FGD3, ACRBP, S100A8, S100A6, RPS2, NBN, PPP1R15A, NDUFS5, LONP1, CXCL8, PAK1IP1, SLC11A1, R3HDM4, UTRN, CD6, TREML1, RPS27A, PINX1, NDUFC1, ANAPC16, XAB2, LCN2, MSL3, TPP1, PTMA, IGSF6, MPIG6B, CCNL1, NIN, GNG5, CCDC82, ASMTL, COX7B, HLA-C, CAPS, PTCRA, GZMA, LDLRAP1, TMX3, ERCC3, CD69, TMEM53, RPS6KC1, RPL14, GNLY, RPL23A, CSF3R, PLAAT4, RPS15, ANXA2, MLLT6, LMNB2, ADGRG1, MED19, HLA-DRA, HMGB1, RPS28, TRAP1, AHNAK, MKKS, CTSW, RPN2, ARIH1, VCAN, FAM229A, GIMAP1, S100A9, GZMM, PIK3R4, DDX52, ANXA5, LDHB, APEX1, ARPC2, REXO2, UQCRH, BRD10, SLC40A1, VPS13A, UBXN1, LGALS1, HLA-E, NME1, RBM4, GCLM, FCN1, RBM38, VIM, CBX5, SRGN, C11orf58, DPH2, RPS23, TP53I13, SNU13, RPL22, CTSS, RPL34, CD99, CEP78, HLA-DRB1, MT-CO3, S100A11, RPL19, CMTM5, NVL, NDUFB2, JUN, GPHRA, ANKRA2, CLMN, ZKSCAN8
